Paper: PMC6819644
Gene lists read by software from the paper's tables and supplementary files (Rummagene). Names were converted to human gene symbols, whatever the organism studied; row order is not kept.

Column: 12881_2019_893_MOESM1_ESM.docx-0-Table_S1_2
Caption: hepatocerebral, and neurogastrointestinal forms. Each type results from different nuclear genes mutations (Additional file **1**)  Additional file 1: Table S1. Different genes associated with mitochondrial DNA depletion syndrome
Genes (12): FBXL4, TK2, TYMP, SUCLG1, DGUOK, TWNK, AGK, SUCLA2, OPA1, MPV17, MGME1, TFAM

Column: 12881_2019_893_MOESM1_ESM.docx-0-Table_S1_4
Genes (14): DGUOK, POLG, AGK, MPV17, SLC25A4, SUCLG1, TKT, FBXL4, RRM2B, SUCLA2, MGME1, TFAM, TYMP, TWNK
